Gene lists read by software from the paper's tables and supplementary files (Rummagene). Names were converted to human gene symbols, whatever the organism studied; row order is not kept.

Genes (5): ACTA1, COL3A1, COL4A1, CTSA, GNAQ
Column: ijms-23-01601.nxml--Gene_Symbol
Caption: that are part of the coagulation cascade, fibrolysis, homocystein metabolism, lipid metabolism, or platelets (**Table 2**)  Genetic risk factors most commonly studied in pediatric strokeMTHFRF5F2F13A1SERPINE1 promotorITGB3GP1BAITGA2BITGA2APOE

Paper: PMC8835808
